Paper: PMC5669886
Source: Rummagene, which extracts columns of genes from supplementary tables. Genes are given as human symbols even where the study used another organism, and not in the table's order.

Column: oncotarget-08-82244.nxml--Pathologic_subtypes
Genes (5): ENPEP OCA2 LPA SFTPA1 BCR
